Paper: PMC11582071
Gene lists read by software from the paper's tables and supplementary files (Rummagene). Names were converted to human gene symbols, whatever the organism studied; row order is not kept.

Column: 10067_2024_7165_MOESM1_ESM.pdf-1-Antigen
Genes (7): CCR4, CCR6, CCR7, CD4, CXCR3, CXCR5, IL7R
